Paper: PMC1866394
Source: Rummagene, which extracts columns of genes from supplementary tables. Genes are given as human symbols even where the study used another organism, and not in the table's order.

Column: 1471-2105-6-S4-S14-S1.xls-p16_regulated-Unnamed_1
Caption: pRB as well as 126 genes down regulated and 19 up regulated by p16 (**Additional file 1**)  Additional File 1This file contains lists of regulated genes. The initial analysis of p16, pRB expermients is reported in the worksheets pRB regulated, p16 regulated. Overlapping probesets extracted by mining published lists are indicated in worksheets: 'p16, pRB, EWS-FLI down start clus', 'EWS-FLI down, pRB up start clus'. The worksheets 'p16, pRB, EWS-FLI down expan clus', 'EWS-FLI down, pRB up expan clus' contain the expanded lists  Click here for file
Genes (136): PTPN7, DCK, MAK16, EZH2, DDX23, TOP2A, SRSF1, RAD51AP1, PEG3, BUB3, COMMD4, ZKSCAN1, TMF1, ESPL1, SLBP, ZNF207, KLF9, PBX3, TUBA1B, WEE1, BRCA2, ABAT, BAX, CDK2, MAF, POLE, PTX3, PNN, TMEM97, MELK, HAPLN1, CCT6A, CAMK4, CDKN2C, TRIP13, POLD3, BLM, SRSF7, ELF2, BRCA1, DCLRE1A, NFATC3, UNG, PUM3, LDLR, EXOSC8, BTG3, SRSF10, RAD1, CGGBP1, DNAJA1, TUBGCP3, TMPO, POLA2, CDC45, EBP, CDC6, PSMC3IP, NECTIN3, FNTB, MAD2L1, PIK3R3, CCNG2, CHAF1A, EPS8, KIFC1, RFC2, SLC39A8, H2BC21, PCNA, TENT4A, RBM14, BARD1, PRIM1, CCNE1, MKI67, RBBP4, PTN, CA2, FANCL, WDHD1, NUP155, MCM4, RPA1, TSC22D1, TNFAIP8, ACYP1, IDI1, PNRC1, USP1, CCNE2, CSE1L, KIF11, GP1BB, MMP3, CITED2, FADS1, MDFI, MCM5, PLK4, NDUFA6, RAD54L, RFX5, H2BC5, RRM1, TOPBP1, H4C3, PCNT, RFC5, RAB40B, OIP5, RECQL4, MCM6, PHF1, MSH2, NFIL3, KIF23, TAF5, CCND1, EXO1, OSMR, USPL1, DNAJC9, MYBL2, CEBPZ, ZFP36L2, MTF2, DCLK1, MCM2, EEF1E1, DDIT4, RPA2, CBFB, MCM3, MSH6, MBD4

Column: 1471-2105-6-S4-S14-S1.xls-pRB_regulated-Unnamed_1
Genes (307): GRHPR, PAK1, MDC1, ARHGAP12, ACBD3, PRIM1, SEMA3C, MCM5, SOX9, CDKN3, CCNB1, POLA2, TNFAIP8, SHMT1, NPAT, PLOD2, NCDN, POM121, MAN2A1, RAD1, TM4SF1, RFC5, SSBP2, BNIP3, CDC6, NAE1, GSTO1, BMAL1, MMP9, TRIM37, OXCT1, ASS1, DHFR, ADARB1, HNRNPU, RFC2, GABRA5, IGFBP7, H2AC6, JUNB, BTG3, BUB1, EML2, BLVRA, FANCL, PPM1D, HLA-F, SMAD4, WDHD1, PLAT, DNAJC9, NDUFA6, RRP12, HSF2, IGFBP4, RAP1GDS1, BIRC5, IL11, RAB27A, PLAGL1, PHF2, DNA2, PHKA1, CPE, AUTS2, GLRB, KRT34, PCDH7, RBFOX2, CALD1, STK17B, CHAF1B, INSIG1, SNAPC1, PQBP1, EED, LCP1, TUBB, ZNF518A, USP1, CYB5B, PDCD4, GP1BB, CRLF3, RRM1, MTUS1, SMTN, SMARCA2, PSMB8, AP2B1, SEC24B, NCOA2, AGPAT1, ADAMTS3, ASH2L, HEG1, AURKA, TNNT1, SRSF12, PHTF1, GALE, CSRNP2, POLD3, TRIM16, MAFF, MRPS6, SNRPA1, TMPO, NID2, SCCPDH, BASP1, GMPS, GCH1, SERPINA1, HMGB2, AMPH, FAM193A, DNAJA1, MTF1, RAB22A, RRAGD, IL7R, LGALS3, NREP, DCLK1, RAB40B, CXCL8, ZSCAN26, HSPA5, PRPS2, HLA-A, VLDLR, NASP, HSPA1B, GPRC5A, TUSC3, MMP3, MYOF, CDH18, ZNF136, H1-0, KPNA6, SRSF6, NPFF, ATP2A2, EXPH5, H2BC15, NID1, NFKBIA, LGALS3BP, RECQL, APPBP2, CDK2, SLBP, PKIA, BLM, BRCA1, CDH11, TBC1D1, RBMX, MED6, BARD1, PTN, MAP3K7, SHOX2, CDK4, CCNE2, RNF144A, GULP1, DEGS1, CA2, CLTB, TGM2, PYGL, GRB10, MCM4, TGFBI, KPNB1, KIN, CNOT3, PSMC3IP, TRIO, ACTA2, PLCE1, DCLRE1A, E2F1, CHRNA7, MAK16, DDIT4, GPSM2, MCM3, ARL6IP1, ACSL3, KDM5B, KIF20B, NEK2, OPTN, TUBGCP3, RBBP4, CDC45, PRPF40A, POLE2, H4C3, EXO1, NUP155, IL32, IFI16, PPID, KCNK1, PMAIP1, BRD8, SUN2, RAD51AP1, CCNF, FGF1, ENO2, CYB5A, CENPA, RFC3, CKAP5, BBX, RAB11FIP2, RASGRF1, NFIB, ACYP1, SRSF10, IL2RB, SPAG5, RIMS2, MRPL12, LMNA, APOBEC3C, PRRC2A, GAS1, MSH6, UCHL3, TGOLN2, VRK1, ADK, GPNMB, GEM, PEG3, CHAF1A, IRS1, SPRYD7, NR1D2, MTA1, PLS1, UNG, SPTAN1, CARD10, UGDH, PHTF2, RLF, TMEM97, TULP3, PCNA, ABCG1, CCNE1, RYBP, TYRO3, CDKN1A, CIRBP, TRIM44, PRDX2, PSIP1, MSH2, CAMK4, CYP24A1, ADM, KIF14, SLC39A8, FST, DYRK3, NKRF, GPR19, RNF44, PBX3, SH3BP5, DNAJB2, GTSE1, MMD, LMO4, EIF4A1, PER2, LYPLA1, TSC22D1, EZH2, ARHGAP11A, UGT8, H2BC13, PLSCR1, LSM5, ARNT2, ZNF24, SRSF5, BAG1, PKP2, LIMK2, BCAT1, NAV3, CBX6, RER1, ACADM, KATNB1, SORD, TREX2

Column: 1471-2105-6-S4-S14-S1.xls-p16_pRB_EWS-FLI_down_start_clus-Unnamed_1
Genes (28): MCM5, USP1, DCLRE1A, CCNE2, CDK2, MSH6, MCM4, CDC6, MCM3, RRM1, PRIM1, RFC5, POLA2, BARD1, CDC45, PCNA, RAD1, EXO1, NUP155, BRCA1, CCNE1, CHAF1A, MSH2, BLM, POLD3, RFC2, PBX3, H4C3

Column: 1471-2105-6-S4-S14-S1.xls-EWS-FLI_down_pRB_up_start_clus-Unnamed_1
Genes (17): AURKA, SMTN, CCNF, CDKN3, KIF20B, PLAT, ARHGAP11A, BUB1, CENPA, APOBEC3C, GTSE1, IL7R, CCNB1, TM4SF1, SPAG5, KIF14, IL11

Column: 1471-2105-6-S4-S14-S1.xls-p16_pRB_EWS-FLI_down_expan_clus-Unnamed_1
Genes (171): CDK2, TOPBP1, HMGA1, FZD6, PSMC3IP, ITGB3BP, RAB27A, EMP2, MYBL2, RRM1, SFI1, EED, MTHFD1, RRM2, RANBP1, ENO2, BARD1, CETN3, POLA1, ACYP1, COPS3, VRK2, SUCO, PPIE, USP1, CDKN2C, ARNT2, PLK4, SLC39A8, FARS2, MCM4, SMURF2, CCNE2, H4C11, TMPO, MCM5, CHAF1A, CPSF4, PBX3, RFC5, KPNA3, RBM14, EDIL3, FANCL, PRPS2, NDUFV2, ACADM, ACIN1, SAC3D1, MCM2, NSD2, MELK, MMD, SRSF10, PSIP1, CENPC, MRPL49, HCCS, MSH6, DESI1, ZNHIT3, VAPA, MCM6, MAD2L1, NASP, CDC6, ING2, PLSCR1, NUP88, DHODH, PKIA, CCP110, FGF2, RPA1, PKMYT1, POLE2, GALE, DCK, SAXO6, DNA2, HADH, NDUFA6, CCNH, SNTB2, DUT, CYB5A, TYRO3, POLE3, PCNT, RFC2, EEF1E1, TUBGCP3, TAF15, PAK1, MTMR6, HAT1, UBA2, GMPS, ATP13A3, WDHD1, CDC7, CEP43, LMNB1, SSBP1, TBL1X, PSMD6, PCNA, BRCA2, H4C3, PPP1R7, BMS1, SMC3, BRCA1, WEE1, JMJD6, ZNF410, KIFBP, PPP2R5C, BLM, TRIP13, NAE1, CCND3, VRK1, RPP30, RAD54L, PQBP1, SLBP, PRIM1, MRPS11, POLA2, MRE11, MSH2, MAP3K4, RFC3, CTPS1, CSTF2, GLRB, RAD1, UMPS, EWSR1, POLR2D, RBM10, GBA1, DCLRE1A, EXOSC8, CCNE1, MTF2, PRPS1, NUP205, RAD23A, POLD3, IRAK1BP1, RALY, GLA, MAGOH, DDX39A, PPP2CA, RAD51C, MFAP1, PSMD8, MCM3, RPA2, MEA1, NUP155, AMPH, EMG1, CDC45, RAD51AP1, RER1, EXO1, SNRPA1

Column: 1471-2105-6-S4-S14-S1.xls-EWS-FLI_down_pRB_up_expan_clus-Unnamed_1
Genes (81): ZPR1, IL7R, OIP5, PIGB, APOBEC3C, PODXL, CCNB2, BUB1, MMP3, FAM13A, ESPL1, DNMBP, GPS2, BRD8, DNAJB12, DDX10, CBX7, RASA1, DPM2, ADCY7, MRPL58, KRT34, BUB1B, ARHGAP11A, NAV3, TM4SF1, CIT, MKI67, GOT1, CBX5, EZH1, BUB3, UBXN8, ADGRG1, ARHGAP19, CKAP5, KIF2C, WDR7, CDKN3, EEF1E1, COX17, THBS1, GTSE1, ARL6IP1, SMTN, IL11, KIF20B, MDC1, DLGAP5, CENPF, BIRC5, CENPE, MTMR1, ME2, EXOC7, CLASRP, CCNF, RNGTT, BAIAP2, SPAG5, SLC25A11, IPO7, PLAT, NIPA2, UBE2C, ASNS, CENPA, PTS, FNDC3A, SPRYD7, RABGGTB, EBAG9, ITGB3BP, CCNB1, PRPS1, FLNB, KIF14, FGF1, SNU13, CDC25C, AURKA
